Paper: PMC8203102 (part 1 of 2)
Source: Rummagene, which extracts columns of genes from supplementary tables. Genes are given as human symbols even where the study used another organism, and not in the table's order.

Column: Table_11.XLSX-Table_S11-Unnamed_15; fvets-08-659840.nxml--GeneID
Caption: the results were similar with those when we used Gallus gallus genome version 4 (**Supplementary Table 11**)  The six genes were reanalyze based on galGal6  Click here for additional data file
Genes (6): CNP, HSD17B7, ANTKMT, SLC38A12, SUPV3L1, TGFB2

Column: Table_11.XLSX-Table_S11-Unnamed_24
Caption: the results were similar with those when we used Gallus gallus genome version 4 (**Supplementary Table 11**)  The six genes were reanalyze based on galGal6  Click here for additional data file
Genes (5): CNP, HSD17B7, TGFB2, SLC38A12, ANTKMT

Column: Table_10.XLS-Table_S10-Unnamed_9; Table_10.XLS-Table_S10-Unnamed_12
Caption: analysis between methylation and transcriptome was based on the data from MeDIP-seq and RNA-seq (**Supplementary Table 10**)  Integrated analysis of MeDIP-seq and RNA-seq data  Click here for additional data file
Genes (71): MBP, SLC25A26, GRAP, C1GALT1, PDP1, CPN1, HDX, TNFRSF1B, GLRX5, CD8A, ANKRD10, ODC1, HSD17B7, CITED4, HSD3B2, OGDH, TSLIG3A, ADAM33, SUPV3L1, KDELR2, VPS13A, IKZF5, DUSP12, SLC38A12, MMD, TFAM, TOP1MT, EIF2B3, PDK4, IDS, TGFB2, ZFYVE19, PFDN1, TSPAN14, ANTKMT, JMJD7, SPCS3, NICOL1, GOSR1, VSNL1, PDE4B, HMGCR, TMEM184C, SELENON, IGFBP1, FHL5, PCP4, CNP, RAB23, STAT4, FGF14, SQLE, STMN1, PLEKHB1, GPR50, SEC61G, TM4SF1, NUB1, CETN2, SSBP1, HNRNPLL, ST3GAL1, ZNF706, ANXA13, YWHAH, LMF2, MSMO1, BMPER, KPNA4, CINP, MRPS17

Column: Table_7.XLS-Table_S7-Table_S7_Total_observerd_DEGs_in_ALV-J-positive_chickens_and_ALV-J-negative_chickens
Caption: 326 downregulated genes in ALV-J-positive chicken samples as compared with in ALV-J-negative chicken samples (**Supplementary Table 7**)  Total observerd DEGs in ALV-J-positive chickens and ALV-J-negative chickens  Click here for additional data file
Genes (438): HEATR3, PAFAH2, PRC1, RAI14, WRNIP1, SUCNR1, ZMYND19, DET1, NSDHL, NUP210, ZFYVE19, VPS13A, LGALS13, HOXB4, VSNL1, FABP7, MDFIC, STT3A, RBPMS, ABCD2, PTAR1, ZNF706, OGDH, DNAJC19, CHMP1A, NDUFB4, HPS3, FHL5, BPHL, VAV2, C1orf53, NF2, MMD, APBA3, GREM2, PTCH1, SLC25A26, PFDN4, CWC25, DNAJC3, NOXO1, METTL2A, EIF2B3, SEC61G, SLC20A2, MFSD2A, MON1A, RAD51, DNAJC24, ZBTB41, EPHX2, WDR18, TTC33, HSBP1L1, ST3GAL2, SEC23B, BMPER, MGP, G6PC2, NEK2, MRPL20, SHLD2, CDKN2AIP, CTDSP1, METTL24, PPP6R2, COQ10B, ESYT3, PLXNB2, HNF1A, PDE4B, BNIP3, METTL14, CABIN1, LRFN5, ANKRD34B, TMTC2, RESF1, STAB2, ANO5, MARVELD2, CLDND1, ISM2, BROX, LDLRAD3, BRF1, ARF6, SLC23A1, YWHAH, LMF2, PTGES2, HSP90AB1, GCLC, RPLP2, SLC16A1, MTMR8, ATP8A1, NEO1, FHL2, ZNF319, TMX1, CPN1, LRMDA, FGFR1, BBS5, IER5, MTMR7, VAPB, HOOK1, SLC35F3, RPAP1, SLC38A12, IRAK2, LIFR, IGFBP1, KLF9, NT5C3B, STMN1, ZNF362, HKDC1, DUSP12, ACKR2, MRPS17, MOCS2, EDC4, RBM45, PDXP, NUB1, C3orf18, SREBF2, ECT2, SERINC3, SOBP, SAMD12, HDX, PPP1R3C, TTL, CDH1, GOSR1, MBOAT2, LSM11, DENND2D, MEST, SESN3, EXOSC8, CLDN12, GADL1, SLC25A48, UBE2J1, FBXL2, SSBP1, GCNT4, ADM, RPAP2, BCAS2, ECHS1, ZNF622, PSKH1, RSPO3, TIPARP, RANBP9, MRTFB, EGR1, TFAM, COMMD3, TOP1MT, MAML3, B3GALT5, ODC1, PLXNA1, LHFPL6, SLC6A12, IRS4, CCL20, AGPAT2, TNIP2, PHB1, DENND5B, SLC25A17, GLRX5, SSTR1, CCDC28A, HMGCR, C4orf33, ST3GAL1, STS, NFAM1, TRIM25, SINHCAF, DNAJC30, UACA, SLCO2B1, MTRF1, TCEA2, NICOL1, RTCB, LEO1, TMEM184C, ATM, LPCAT1, C18orf63, JMJD7, ABITRAM, ANXA13, KLHDC7A, GRAP, ANTKMT, MMP23B, PDK4, MIS18BP1, ATP6V1D, MGST2, GOLGA5, FAHD1, IFI27L2, MND1, CD8A, GAB1, USP19, MRPL38, FDFT1, CDADC1, ANKRD10, ATP13A2, GAB3, KLHL12, PANK3, OLFML2B, PAIP1, CD99L2, RGS9, CAMK2G, MBP, HSD11B1L, PARG, ALDH18A1, KDM8, CYP1A1, PLEKHB1, SMPDL3A, LSM8, PDP1, TXNDC17, MT-ND3, TREML2, WDR35, CEP89, C5, IGFBP5, GPD2, LIMD2, NDC80, HNRNPAB, USP49, MLXIP, SYT16, CYSLTR1, NAP1L4, DCAF7, EIF4E3, STAT1, DSP, HNRNPLL, TGFB2, MOSMO, GABARAPL1, MTMR12, C1GALT1, MRPS25, GJC1, PTAFR, GPR50, YIPF5, SYNRG, CITED4, RNFT1, NPDC1, TSPAN9, LCAT, SEPTIN9, OTUD1, SERPINA12, MTX3, EARS2, MSMO1, ZWILCH, IPPK, CNP, PIKFYVE, STARD5, UBE2J2, SLC22A4, CENPO, TERB1, IKZF5, CHIC2, OTUD7B, BAZ1B, KDELR2, HDAC1, CEP76, ANKRD16, TEF, SLC7A2, ZDHHC21, CCDC88A, HMGN3, RBMS3, CASR, SERHL2, FBXO39, ZNF518A, EAF2, CCDC85C, DCDC2, METAP1, TLR5, MACO1, DNAJA4, CDCA7L, TEX2, DNAJC28, TK1, THAP12, FGF14, MRGBP, NQO2, RHOBTB3, GMPPA, RPS6KB1, ALG2, ZNF341, CMSS1, DPYSL3, TNFRSF1B, TM4SF1, EML1, CINP, HMGXB3, AMPH, ENKUR, SPCS3, PLIN2, MYO18A, RFC4, RIMKLB, TSLIG3A, TCN2, DNAJC10, PRMT9, CCR5, LSM10, SLC46A2, LSS, OVCA2, PFDN1, ADRB1, ANKRD9, EFEMP1, EXTL2, PCP4, MRC2, HSD17B7, SLC2A2, IGDCC4, SAR1A, WDR41, SUV39H2, GPN2, RUBCN, MT-ND5, TEX11, CHAC1, LRAT, ELOVL1, CARF, CA13, GPR137C, ACSL5, CDCA2, SERPINF1, MYO1G, THSD4, SUPV3L1, SELENON, HSD3B2, ATP7B, PDGFRL, CYP51A1, MBL2, FOXJ2, ADAM33, STAT4, MT-ND2, SSH2, RAB23, SIN3B, PDE11A, SMARCD3, LARGE2, ARNT, SLC75A1, KPNA4, FGF10, CGRRF1, CETN2, KHDRBS3, CCR8, MTHFD2, YARS2, SULT1C4, CYP27A1, PTPN4, CMPK2, IDS, SLC16A6, TMEM169, PPA2, TSPAN14, ZNF827, SUSD6, SSRP1, FOXI1, SQLE, SH2D1A, SAMD8, SOAT1, SRGN, CLK4, MORC2, NAA30, JAML, OIT3, GRIN2A, C22orf39, BRAT1, DOHH, ZBTB35

Column: Table_5.XLS-hypermethylation-enterzid-SYMBOL
Caption: that 403 terms were enriched, including metal ion binding, DNA binding, and transcription, DNA-templated (**Supplementary Table 5**)  Significantly enriched GO categories for DMRs  Click here for additional data file
Genes (1931): PDCD4, TNS1, PDE4B, S100A9, DDX1, SNCB, FKBP3, RPL15, YAF2, PTPRZ1, USE1, HS6ST2, FBXO9, NR2E3, SERPINE2, CDH17, SLC37A3, SOBP, TRAFD1, TENM3, TOX, GPR50, TIAM2, ARSH, TMEM17, ADAM17, NPY1R, TBL1XR1, SHISA2, SRA1, ETFDH, NUDT7, POLR2H, MYC, VIT, NEUROD1, TRAP1, ENTPD8, ELP6, BCKDHB, RHOJ, ARL1, DCAF13, ENSA, POFUT3, GPR137B, CTRC, DAZL, DNAJB12, MYF5, SLC10A7, ITGA1, FGFR2, RWDD3, ST8SIA2, CRHR1, MTMR14, COCH, ACP1, TMEM41A, ANGEL2, PNPLA8, ACOT9, OSR2, LIPT1, EBAG9, ABHD12, MITF, CCDC80, RSPO2, PNPLA4, PLP1, LPAR1, ZNF800, NFKB1, OPN5, MYL2, NSG1, PEX2, PIK3CB, CDIP1, ATP6V0A4, CDH11, RECQL, BFSP1, NUP58, FGFRL1, NOTCH2, POU1F1, SYT1, HMGB3, PLK1, PIWIL1, GPER1, LHCGR, EPHA3, VGLL4, NPY, FTO, MAN2C1, FOXD2, LSG1, PLCB4, QSER1, TENM1, A4GALT, MID1, SOCS5, CD28, MAD2L1, EDAR, GSTT1, MDGA1, YME1L1, INS, ELMO1, IL21, DYNLRB2, IMP4, PMM2, FOXO1, MRPS9, NFE2L2, NR1D2, TNKS2, GRIA1, CD8A, SCN2A, ANTKMT, CASQ2, TMEM164, P4HA2, RAB1A, RAD18, ENAH, CERK, CYP24A1, IGSF6, EVL, CD86, PDK3, PCDHAC2, DRG1, BMPR1B, ZAR1L, TIMM44, SLIT3, SIX1, RIPK2, USP6NL, EHMT1, UBAP1L, SERTAD2, CDC73, HACL1, NRBP1, NMU, POSTN, SH3BP5, DUSP7, RRAGC, NDUFB1, CENPP, LRRC40, RET, JAK1, LYRM2, TNC, MMP2, SDHD, MFN1, TERF1, BFSP2, GRK4, LDB2, DHCR24, ODF2, SUPT4H1, NR5A2, NBEA, LYSMD3, FGF16, YES1, SDCBP, RAD21, CMKLR1, CLIP1, SLC17A8, TENT4A, TNFSF15, NDUFB5, PLS3, CRNN, LAMP1, EDARADD, RTN4, DENND10, RPL35A, GABRA1, MC4R, SLAMF8, PLOD1, KIT, LRPAP1, PPT1, UFSP2, AACS, LMOD2, UQCC5, HAS2, SMCO4, ABCC4, ZPBP, CDCA7L, IFNGR2, OSR1, LRIG3, ACADL, KCNMB4, BBS4, PMPCA, FNDC4, ENTPD2, CRYBB2, ZP4, GNG10, DBX1, DDOST, TMEM65, BRIX1, ARL6IP5, NDUFAF5, TACR1, TBX20, CSNK1G1, TENT5A, CACNA1D, TCP1, SUCLA2, PDCL3, RGS4, TRMU, CRYBA4, SEC61G, PLA2G7, ID3, CINP, CNDP2, SLC16A7, CYP26A1, SLC8A3, THOC1, FUBP3, CETN2, GPR83, ARHGAP15, SUCLG2, ADCYAP1, NIPA2, IRX4, PBK, DPYS, STT3B, FGF14, OAT, DYNC1I2, CDC42BPA, GJC2, SYNPR, TGFB3, PCGF5, AQP4, ATP2A2, TTR, RASSF3, LRP8, BARX1, GEMIN6, PTGR2, NDUFB3, CELF1, LLPH, SDC4, ETFA, TOX3, DCN, CACNG3, JMJD4, MORF4L1, HAPLN1, GPR149, SMAD1, COTL1, GJA4, COG4, PTPN2, MARCO, PRKAR1A, NOVA1, GLI3, XIAP, PHF21A, CCNB2, ARB2A, GDPD1, COX7A2L, NKX2-6, CHPT1, AMY2A, ZIC1, PPARGC1A, SF3A1, CDH20, ARIH2, NCOA1, TRIP13, NKX2-5, PLS1, SAMSN1, LXN, IL2, PLEKHB1, PDGFA, ASB12, TLR3, CLINT1, MAF, NFKBIZ, MYH7B, GABRE, PTCHD4, HMBOX1, PAX5, TPD52L2, CD4, FJX1, PSMG3, NUDT14, ERG, ST7, SEC61A2, BRCA1, RABL3, TCF7L2, EPHB2, KCNIP4, ITPR1, SRSF6, QDPR, RRM1, MBOAT1, ACTA2, LY6E, CDC14A, DYRK1A, MXI1, KIAA1328, MRPL33, GOSR1, GINM1, NRP2, SELENBP1, FAM13B, TUT7, AAMDC, CGA, IFRD1, GPR34, IHH, WBP2NL, CLDN10, IRF4, NT5C2, CDX2, RB1, GTF2H5, NELL2, HOXD13, NRCAM, TMEM237, NUF2, POMT1, SMIM20, CD47, NET1, ORC5, BLOC1S5, REG4, PUS7, ROS1, SOX3, SOX2, NTN1, NME2, SEC22A, FETUB, PPP4R2, RBM12, UTP15, ST3GAL3, PPP1R16B, MYLK, CD151, HERC3, OTOR, GEMIN2, TADA1, KCNMA1, CYB5R3, RBM19, BRSK2, MYO5A, RELL1, SLC10A2, PRLHR, ADAT1, MRPS25, RGS6, SHOX, NEUROG2, TLR4, LGALS1, GABRQ, CALML4, UFM1, FABP6, ITPKA, TMEM229B, AMD1, GORASP2, HPCAL1, RGR, COL6A2, PHYHIPL, MINPP1, CCDC93, TSPAN14, TMEM178B, MEOX2, CRCP, EDEM1, FGF8, BAIAP2L1, FAM114A1, FGF13, MID1IP1, SMC3, GET4, GRIN1, UBE2V2, ACTR1A, ZC3H14, P2RY1, TMEM167A, EOMES, PRPH2, LOX, EXD2, RCHY1, IL13, FLT4, ATOSA, TUBGCP2, MACO1, YTHDF3, BORCS7, ATP6AP2, CENPF, PPP2CB, ELK3, DNAJB9, OPN1SW, NANS, FASN, FSTL1, RAB3GAP2, GPRIN2, NUBP1, EHD3, FARP1, ALG10, HIPK3, PTPN11, DNA2, SEC24B, IKZF5, YIPF7, NBN, SLC7A5, KIAA1143, RFT1, TRAF7, COMMD8, CYB5A, TEAD1, COMMD10, NSMCE2, PLEKHF2, BIN1, SLC25A14, CD82, HIP1R, ZP2, CPS1, CHRM2, MASP1, GIT1, QTMAN, AASDHPPT, RPL24, GNG13, CNOT2, CCL5, ADPGK, CAPN2, HTR1B, TINAG, LCORL, AP1S3, PDXK, BMPER, RGS7, DACH2, ARL6IP1, OPCML, NTS, NOAZFP, TSPAN3, MYL10, NOX4, VAV3, IFNAR2, ABTB1, CUX1, PDCD6IP, PRKAB1, PTPRA, SIX6, PCDH10, NHERF1, RSAD2, DPYSL2, SLC47A1, RPL29, WDR45B, CNOT7, EVI2A, SPON1, POLK, MGLL, GRIA4, ERBB2, COXFA4, ARHGAP25, IRF8, FAM20B, YWHAZ, CDHR1, P4HA1, RIT1, GOT1, NPC2, KCNJ2, STMN1, RABL2B, ANGPTL3, TFEB, MAFB, CBY2, PDIA4, RPL36, ZNF706, GPATCH11, PVALB, MYOZ2, GLT1D1, GABRB3, SERINC2, DOK3, COL4A2, RPL22L1, VPS39, PNPLA7, TSC22D3, EFHC2, MEAF6, KLHDC2, TOP1, ERP29, NDUFB6, TRAPPC4, GATA5, AGRN, ZNF622, FGF18, EXOSC10, SULT1C3, GDF5, RAD51D, SPTSSB, SEPHS1, ATG3, APPBP2, PKNOX2, CWC22, BST1, RBM6, CHRM4, RPRD1A, CWC15, FLNB, SETD3, SPRY4, BORCS5, EED, AAR2, SP5, INSIG1, API5, SLC6A9, RNF14, HSDL1, HIBCH, CXCL12, SIN3A, TBX19, SAXO6, PKP4, GMPS, SUCLG1, VPS50, RAD52, GNAO1, SLC18A3, PEX10, PAX6, EXOC4, BMI1, WNT11, ZNF326, DPH6, SBSPON, ARHGEF3, GPC1, ZFP36L1, TPH2, ARL8A, RBL2, SLCO1C1, NRXN1, FHL5, KDM5B, NPRL2, PCDH1, SLC7A1, GTF2A2, ZMAT5, MX1, ABCA1, BMPR1A, GLT8D2, WRAP73, BEAN1, TBC1D14, CCND1, METAP2, REV1, USP1, NDFIP2, CST7, CLEC3B, THRB, EIF3H, YWHAH, CNTNAP5, TFAP2B, REEP3, BMP3, GMPR, PARP4, SLC7A6OS, COL9A1, RHOBTB1, NHP2, SRP14, LTBP1, CST3, DAB1, CCKAR, NPBWR2, CAPZA3, SLC22A7, CLCN7, AVPR1A, HDAC11, SNRPA1, DDX52, KLF7, ST6GALNAC1, ADD1, PSMA6, BEST3, BCL2L10, SMC6, ETV1, MRPL44, VAV2, CRISPLD1, ERBB4, ARF1, RPL5, LHX2, ANKRD26, IMMT, MEIS2, DNMT3A, LMO4, FOXP2, AKT1, TOP1MT, ULK3, SEMA3A, FBLN1, AXIN2, RNF220, NR2E1, TRABD, DHX30, SLC38A12, PYGL, ABCD3, PPP1R8, PECR, KDELR3, TGFBR1, HNRNPDL, NPAS2, MYOM2, EDN2, HPGDS, HTR2B, NUCB2, SLC41A2, SLC15A2, TOP2B, TBL3, PSMC1, COL17A1, UBAC2, MVP, NTHL1, CKAP2, WNT9A, NR3C2, ATP12A, GTPBP4, MAB21L2, ITGB2, C1GALT1C1, CEP20, WDR43, RFTN2, BIRC2, ASIP, THYN1, PRL, HK1, RGS18, IL12A, MAPK10, CECR2, COPS5, MYBL2, ACAN, ANXA7, SCOC, MPHOSPH6, GJB2, STAU2, PPP1CB, UBE2E3, CCN2, RSPO1, AKAP9, IKZF1, MAL2, DTNBP1, ADI1, DNAJC15, UNC5C, SCIN, SMAD6, RABGAP1L, PRIMA1, EZR, ST3GAL1, RBP1, LSM5, SP3, IFT140, TAF13, GLCCI1, SPRY2, SPRED1, PGD, TMC3, TMC2, TSSC4, ZFYVE21, DTL, FGF12, EGF, KRR1, CHD7, TBC1D22A, ARVCF, GTF3C3, PGK1, CCSER2, RPL37A, MATR3, LHX5, SCAF11, BIRC5, PDP1, TM4SF1, SLC6A2, PCDH19, POLR3A, MYO6, RPS11, FGFR1OP2, RAP1B, ADAM33, GPM6B, PRKAG2, SYNCRIP, UMPS, CXCR4, TUBB2B, GABRA6, IGF2R, RP2, HABP2, OSTN, DMAC2L, TLL1, LDAH, GLRX3, TOP3B, BAMBI, KLHL2, VAC14, UBE2F, PDCD2L, KITLG, SLC16A9, NUDT21, NMUR1, PPP2R2D, UBASH3A, DHFR, ETS1, CD276, UBA5, KIF5C, RAB33B, LY75, MED27, NRBF2, MORN2, RHO, ECI1, COX6C, YPEL5, PCMTD1, PAH, CCNE1, CHST3, PITX2, BCL11A, TSPAN13, EIF1AY, ZEB2, GPR143, GXYLT1, HMGA2, MRPS5, VPS35, CYP8B1, PLAU, SETD4, FZD1, DDX3X, IKZF2, G0S2, CRHR2, MCHR2, UBE3B, SNX20, HDX, STX8, GTF3C6, TDRD7, GORASP1, VAMP7, TTC27, NATD1, ACAD9, CD40LG, PKIA, CYP46A1, ATP6AP1, TSPAN8, MC2R, CD81, MYL9, TGFBR2, UBXN2A, SBF2, MAGI2, CHERP, BMP2, PGP, PON2, SRP9, LGALSL, ICOS, NDUFS1, SLC16A10, SNX24, GNGT2, SNTN, TBCK, PLIN2, CTNNA2, IL9, DTD1, TMEM175, VEGFA, MAGI3, MRPL53, CD8B, RHBDL1, ADPRH, FSTL4, MAPK6, KRAS, PTH1R, NEBL, ARCN1, EOGT, MRPS7, NCALD, DCTD, NGF, ATP8B1, BHLHE22, CHRNA7, TYRP1, CDH6, CD72, BRD7, JUN, BRMS1L, ESRRG, CNOT8, RPS27L, EIF2S2, SLC15A1, ADSL, EXO1, COL5A1, ATG4B, ALOX5AP, POP4, RBM24, NRF1, TRAPPC13, ANAPC10, NTF3, CPZ, OPN4, TPM1, CACNA1B, TSN, TWIST1, LDB1, YIPF5, TRIM14, DYDC1, DESI2, GIP, RANBP1, ZBTB16, NPM1, NXT2, CLPTM1L, TFAP2A, MRPS6, CDH5, JAZF1, SLC8A1, HEATR3, EPHA4, RNF34, SH3KBP1, ARHGAP21, ARL6, EFNB2, TBX3, OLA1, SOX6, OTX2, TMEM18, RGS19, CTNNA3, LOXL2, COL6A3, AURKAIP1, ADSS2, PAPOLA, ATP6V0A2, BUB3, DENND6A, MSMO1, BCL6, RNASEH2B, RUNX2, POU3F1, SGMS2, ATOH8, DNM1L, MTF1, NMUR2, TOM1, KIF2A, KIF3A, REPS2, MELK, BMS1, LMBRD1, LIG4, NHLRC2, CALD1, SATB2, CCT2, HJURP, CLASP2, PPP6R3, LHX8, LMBR1, GALNT18, GCLM, CCDC167, PDCD5, PPP1R12A, SGMS1, RAP2C, GJD2, ALG11, LIN28B, RS1, STAT4, TWSG1, BORA, DBX2, GPATCH2, EPRS1, TTLL5, SNRPD3, MBNL2, VTI1A, PSMG1, RCN2, SNAP25, JAM2, CCNE2, EGFR, MTMR3, ACADS, SLBP, ACYP1, SHOC2, TMX4, ELAVL4, CNPPD1, FYN, CHST10, PPDPF, FAM3C, USP15, TIPIN, PRLH, VMA21, ACBD3, TBK1, RABEP1, POLR2D, CYP4V2, FAT3, BHLHE40, NDUFA9, CSNK2A1, KCNA3, NCAM1, KCND2, HNRNPAB, GART, GAL, SLC25A15, PI4K2B, CBFA2T2, EN2, TBX6, CHMP4B, IL5RA, CTNNB1, VAX1, CCNK, ATP4B, UBLCP1, MANSC1, CORO1C, FAAP24, SDC3, DBT, REXO2, PDGFD, VPS41, DUSP29, ST3GAL5, SIPA1L1, ADD3, SPP2, TMEM11, NUDT19, COG7, MPPED2, AMY1A, TEAD4, HSBP1, SPTY2D1, ME1, ALDOC, STAM2, SALL4, FOXC1, NFIA, PTP4A1, ARFIP1, SCTR, MUSTN1, BLNK, ACP6, VDAC2, PDCD2, ELF1, LCP1, SIX2, UGGT2, FUBP1, HSD17B7, ATP1B4, MB, ST6GALNAC5, RAB19, CYP19A1, TNFSF8, GPR158, EXOC2, TOMM7, ZDHHC18, NPBWR1, PLN, RAB23, FRZB, MARCKS, NOC4L, EPM2A, ACLY, LRRC73, VAMP3, LSM6, MRPL3, TRAPPC11, RSU1, PLAC9, CALM1, TES, GPR139, RASA3, MMADHC, CPA6, DYRK2, ELOVL3, SOX9, STK17A, TRIB2, GBX2, FHOD1, PAK1, IGFBP1, SLC25A36, SGK1, PSMD12, DCLRE1A, BRS3, ANKH, SALL1, WNT5A, TENM2, PPP3CB, MYB, ADAM23, KCNT1, CNR1, CKMT1A, ATP23, KLF11, PRTG, DCT, TNFAIP8, TWF1, TFAP2D, LIMK1, NOCT, TWIST2, CAPZA2, CPPED1, CSF1R, HS6ST1, SLC46A3, TMEM207, BTNL2, LCLAT1, CTSO, SLC6A4, MLPH, NR2F2, HDAC4, EXOC5, COL1A2, CNTFR, TMOD3, NTN3, DCX, RNASET2, TBX22, CCK, LRRK2, PTK7, RAF1, TACSTD2, DBR1, FLI1, TULP1, COL14A1, FAM53A, SRI, PEPD, HPGD, DSTN, CDKN3, RLIM, ROR1, ANK3, TICAM1, ATG4A, NLGN1, TARS3, ARHGDIB, IRAK4, LINGO1, KIF23, ADCK1, CLN8, TRPC4AP, NCOA4, HSPA13, FOXJ1, CEND1, OPA1, PLD5, CCDC6, COMMD5, PCP4, VPS53, METTL22, PHLDA2, HCRTR2, LAMP2, FGF9, SNX14, RHOB, SIX3, WNT7B, ANP32E, DMD, ARC, PHAX, RREB1, NEK7, ST13, PFKP, EMB, SATB1, SAMM50, N4BP1, NMB, SLC46A1, RPIA, TNFRSF1B, EVC2, RORA, TACC3, LHX9, DPYSL4, SUGP1, FGFR3, CISD1, MRPS17, MGST1, FXR1, APP, AGA, TTC7A, SUDS3, LGI1, EPB42, MEIS1, IL17RA, ATP2A3, CDK1, DNAL1, ENPP2, FOXA2, AHCTF1, CAPN3, FZD7, RUFY1, TMEM26, BTBD10, DDAH1, GDF2, BRINP1, IMMP2L, GLDC, UBAP2, COL22A1, ANKRD10, DUSP10, VIPR2, MPC1, GTF3A, COLEC12, TBX18, RYR3, PSMA3, GNAQ, IDS, GJA1, JMJD7, STX18, SF3B5, OLFM4, SET, SLC1A2, MGAT4A, DCK, MEF2A, TP63, FUNDC1, RNLS, SNCA, TSG101, EIF4G2, CRYGS, NTRK3, PHOSPHO1, DROSHA, CELF2, TGFA, ATAD5, RHOC, ST8SIA1, KIFC1, ZC3H15, SEMA3C, SOX17, RRP1B, PIGR, HDAC9, HMX1, VIP, BMP5, SOX4, ID4, NDUFC2, TMEM128, SLC25A13, ATP6V1G1, EDNRB, LEF1, UBL3, GNAI1, ZNG1A, IFNG, DPCD, RAB32, TDRD3, TLCD5, DEK, H3-5, RUNX1, CSRP3, PHEX, SLN, GRB10, ALCAM, PIK3CA, PTPRJ, FAS, ACTR10, LDB3, TFAM, COX20, INIP, GABRG2, CNGA3, DGKZ, PHF13, GHSR, RTF2, TMX3, PYGB, TFEC, RPS29, SSTR2, TRPM8, RCOR3, RAMP3, USP47, ANO3, NFKBIA, MAP7, WWOX, MAPRE2, CBX4, CPN1, METTL16, TSKU, FARSB, POU4F3, QTRT2, UBE2D3, RPS3A, IRX1, ALDH1A3, HP1BP3, SLC17A5, NKRF, TXNRD3, TSNAX, PIGK, DNAAF11, PMEPA1, APMAP, TAF1B, TEC, CNEP1R1, GSTO1, CDH4, YY1, SUPT3H, LGSN, RELN, MTMR2, SH3GLB1, DCLK1, TBC1D23, AXIN1, TGFB2, TEX10, VSNL1, SRRD, PITPNB, SLC16A2, ZFYVE19, COA5, SLC17A6, IFT38, RNH1, COX17, DDT, RPS19BP1, TPH1, NAV3, HBZ, TSC22D1, SPC25, PLEKHB2, C1D, PCMT1, GPI, CCT5, JKAMP, CACNG4, SMAD3, SLC25A3, RFK, ANXA13, IFT52, GAPDH, NRK, PFDN1, COX10, ADORA3, PGRMC1, GRIA3, TYR, NKX6-2, UBA2, DGCR6, KLHDC4, DRD4, BANP, GPR39, DPF3, PSMC6, SENP8, AKIRIN2, SNX6, NDUFA8, ARMC1, SH3BGRL, OAF, ADAM9, APCDD1, PWP1, DMP1, MCF2L, CHORDC1, SS18, CHAF1B, PPIF, ABCC6, FBXO7, NOG, GFRA4, FBXW11, POLR2L, G3BP1, OCM2, FZD4, NUP50, FZD10, CAMK2D, CIDEC, RBM12B, MBP, UPRT, AFAP1, GNB5, MATN3, NFASC, RNASEL, KCNJ3, LAMTOR5, PGR, HDAC3, MACROH2A2, SCN9A, GPM6A, KCNJ8, THADA, GRPEL1, PLA2G10, DDX10, FASLG, ADRM1, CEL, PAK1IP1, HNRNPR, DCAF12, HDDC2, ATP2B1, RPL34, SPTSSA, IGF1R, GHITM, RGS3, CAV3, RAP1GAP2, ELMOD2, GAP43, SLC16A8, TSPAN12, L3MBTL2, WDR1, CNOT4, NKX2-1, COQ7, ACTA1, RASL10A, TAF3, OPTN, COPS2, TNFRSF21, ST8SIA4, TET2, PPARD, SNAPC5, LRRN1, PIP4K2A, PTX3, PAX2, SLC5A7, DUSP12, SLC30A5, CTSD, PHC1, CDC40, LSM14A, SLC2A2, SSTR1, NSUN2, SEC16B, HPS1, YWHAB, LYRM4, ATP6V1H, EFCAB14, NTSR1, SOX1, SALL3, DISP3, GATA6, FOXN2, CHID1, SOX14, NTPCR, SSBP1, OGDHL, TBCD, BMP4, SGCB, TCF7, CHRND, ATF7IP, AMN, NRXN3, NDEL1, FZD6, SMPX, PUF60, DMTF1, RNF123, LRRTM3, RNF20, CCT7, QKI, TRIM8, SSR3, PRIM2, HIF1A, ITGA8, ASCC3, TCF3, XRN2, TDP2, GFRA1, HOXA7, UQCRB, CENPC, FGB, MAPDA, FBXO22, RUVBL1, LMF2, ENTPD1, HOXA10, NPVF, PSME3IP1, NIBAN1, SEC61B, BRD1, IGSF11, FUT4, TASP1, GLP1R, PPARG, OTULINL, TMEM184C, ESF1, MCPH1, THOC7, H2AZ1, PHTF2, ADAM12, TNFRSF11B, CTTN, EIF2B3, PDS5B, FABP7, PNISR, DUT, TMEM179, NINJ1, LONP2, OTC, TMOD1, ZSWIM8, CDH10, RHAG, NRN1, PELI1, TRPC1, HIBADH, APBB1IP, HACE1, COLEC11, PRRG1, CBLL1, TNFRSF19, TIMMDC1, PSMB1, ATP6V1B2, COX6A1, BAG1, NTRK1, HNMT, ZEB1, STING1, CTSK, CCN1, PLA2G4A, CENPT, CRYBA1, NOL11, F9, CDH19, LPAR4, NUP37, SSTR5, METAP1, UGT8, CENPK, MAP3K14, ITPK1, NCBP2, ZNF365, UBXN2B, BID, KATNB1, COL9A2, PIK3CG, DNAJC18, ITM2C, LAMA1, CLN5, SLX4IP, SLC66A1, SPRY1, RBMS1, RAB40C, ZFP36L2, RNF152, TCF12, WAPL, DIO3, RPS24, RGS2, PDK4, CEBPZ, CEBPG, EXOC3, MRPS16, RNF11, TRAPPC3, IL4, ALDH3A2, MMP16, NPFFR2, APOB, CCT4, UTP25, PSIP1, TIMD4, CEP63, INHBA, RMDN1, UQCRFS1, SIRT5, NES, GNB1L, RTN1, NEURL1, NPY4R, SQLE, ABCE1, MYD88, SLC5A1, TNFSF11, OGDH, PHF14, ZDHHC8, PAX9, PCDH15, GTF2A1, YIPF4, KCNG2, NCBP3, SNX3, SCCPDH, NCF4, SNCG, GDPD5, ST7L, BCL2, UCHL3, DHX15, CNTN1, NREP, SOD1, CH25H, GLRX5, SULT1B1, INSIG2, ZC3HAV1, TMEM41B, TPRA1, PTGER2, HSPA4L, HOXA9, TECTB, UCHL1, NCK2, PSAP, KIFBP, COL4A1, POLD3, EFL1, TRHR, DLX6, PGRMC2, GALNT1, MAEA, EBF1, DTWD2, NKX3-2, GRIFIN, TPD52, HMGN1, TNNI3K, PRR5, FNIP1, CRIM1, PUM1, SNX16, PDGFB, MTSS1, FIBIN, VRK1, MMD, CACNA2D1, CHRNA9, FKBP1B, ASXL2, OSTC, PRRG4, PMP22, RGMA, GPS1, MAFA, TRA2A, FSHR, CNP, CDKN2B, HHATL, PROX1, YWHAQ, ELN, TAPT1, CD99, ITGA9, PRPS2, RARB, PHACTR1, STX2, STAU1, SPAG6, PABPC1, SOX5, PRKDC, BCHE, LYPLAL1, GMNN, MRPL28, GPHRB, SOX18, NUDT1, ENPP4, GABPB1, DACH1, GRIA2, SKIL, USP7, TRPC3, HOPX, KCNN2, DHRS3, ACVR2A, RPL27A, FANCB, BEND7, MZT1, JARID2, POMC, CDX4, TPT1, SASH3, IFIH1, MTR, CHRNB2, CKS2, ABHD17C, PDHB, S100Z, PTHLH, VPS18
